Source: Rummagene, which extracts columns of genes from supplementary tables. Genes are given as human symbols even where the study used another organism, and not in the table's order.

Genes (10): CD40 CLIC1 CLSPN FCER1G LYL1 PCLAF PDLIM1 SH3BGRL3 TPSAB1 TYMS
Column: 41375_2024_2255_MOESM3_ESM.pdf-3-PLCG2

Genes (14): CCL19 CCR7 CD40 CENPM CLIC1 CLSPN ITGAX LSP1 MARCKSL1 PDLIM1 S100A9 SERPINA1 TPSAB1 TYMS
Column: 41375_2024_2255_MOESM3_ESM.pdf-4-LYZ

Genes (5): ITGAX PCLAF S100A9 SERPINA1 TYMS
Column: 41375_2024_2255_MOESM3_ESM.pdf-5-LYZ

Genes (11): CCL19 CCR7 CD40 CLIC1 CLSPN LSP1 LYL1 MARCKSL1 PDLIM1 SH3BGRL3 TPSAB1
Column: 41375_2024_2255_MOESM3_ESM.pdf-6-CENPM

Genes (80): ABCA1 ADAM17 ADAM9 ANPEP APLP2 ATP13A3 ATP1A1 BST1 C5AR1 CCR1 CD14 CD300E CD302 CD36 CD44 CD48 CD53 CD55 CD68 CD83 CD93 CLEC12A CLEC5A CLEC7A CPD CSF2RA CXCL16 CYBB EMP1 EMP3 EREG EVI2A EVI2B FCAR FCGR2A FCGRT GPR183 HBEGF HCAR2 HCAR3 HLA-B ICAM1 IFNGR2 IGSF6 IL10RA IL13RA1 IL17RA ITGA5 ITGAL ITGAM ITGAX ITGB2 LDLR LILRB2 LRP1 LRRC25 MPEG1 MS4A6A MYADM P2RX4 PILRA PLAUR PLXDC2 PRNP PTAFR PTGER2 QSOX1 RELT SIRPA SLC11A1 SLC15A3 SLC2A3 SLC43A2 SLCO3A1 STAB1 TCIRG1 TLR2 TLR4 TNFRSF1B TREM1
Column: 41375_2024_2255_MOESM3_ESM.pdf-85-Unnamed_0

Genes (99): ADAM10 ADAM8 ADCY7 ADORA2A ADRB2 ANO6 AQP9 C3AR1 CCRL2 CD163 CD180 CD1D CD300C CD300LF CD4 CEACAM4 CR1 CSF1 CSF1R CSF3R CXCR4 ENTPD1 FCER1A FCGR1A FCGR2B GPR132 GPR35 GPR84 HAVCR2 HM13 HRH2 IFNGR1 IGF2R IGFLR1 IL10RB IL4R IL6R ITGB1 LAMP1 LILRA1 LILRA2 LILRA5 LILRB1 LILRB3 LRP10 LYPD2 MCOLN1 MEGF9 MFSD2A MMP14 MRC1 MSLN MYOF NFAM1 NOTCH2 NPC1 NPTN NRP1 P2RX7 P2RY13 P2RY6 PANX1 PECAM1 PLXNB2 PRLR PSEN1 PTPRC PTPRJ RNF13 RNF149 SECTM1 SEMA4A SEMA6B SERINC1 SIGLEC10 SIRPB1 SIRPB2 SLAMF8 SLC24A4 SLC30A1 SLC31A1 SLC36A4 SLC44A1 SLC6A6 SLC7A5 SLC8A1 SORT1 THBD TLR1 TLR8 TMED7 TMEM9B TMX4 TNFSF13B TSPAN14 TTYH3 UNC93B1 UPK3A VNN2
Column: 41375_2024_2255_MOESM3_ESM.pdf-86-CD86

Genes (99): ABCC3 ACVR1B ANKH ASGR1 ASGR2 ATG9A C5AR2 CCR2 CCR5 CD101 CD1B CD22 CD276 CDH23 CLEC12B CMKLR1 CPM CRTAM CX3CR1 DAGLA DCSTAMP EPHB2 FCGR3A FFAR2 FOLR2 FPR1 FPR2 FPR3 FURIN GDPD5 GJB2 GPBAR1 GPR141 GPR160 GPR18 GPR65 GPRC5A HEG1 HRH1 HTR7 IL1R1 IL1R2 IL31RA IL36R ITGB3 LDLRAD3 LILRA6 MILR1 MMP25 MSR1 MUC12 NT5E NTSR1 OLR1 OPN3 OSTM1 OTOA P2RY2 PGAP6 PLB1 RECK S1PR3 SDC2 SELPLG SERINC2 SERINC5 SIGLEC1 SIGLEC14 SIGLEC5 SIGLEC7 SIGLEC9 SLC11A2 SLC12A9 SLC16A6 SLC22A15 SLC2A9 SLC36A1 SLC37A2 SLC38A12 SLC8B1 SLC9A1 SLCO4A1 SLCO4C1 STS TGFA TLR5 TLR6 TLR7 TMEM150B TMEM154 TMEM158 TMEM63B TMEM8B TNFRSF10A TNFSF8 TPCN1 TREM2 UBAC2 VSTM1
Column: 41375_2024_2255_MOESM3_ESM.pdf-87-NRCAM

Genes (99): ABCA6 ADAM12 ADAM15 ADCY3 ADIPOR2 ATP13A1 ATP1B3 BSG C11orf24 CD151 CD320 CD38 CD59 CEACAM3 CHPT1 CLSTN1 CNNM3 CSF2RB CYSLTR2 DPEP3 EBP EMB EPCAM FLVCR1 GABRR2 GINM1 GPR180 GRIN2C HYAL2 IL27RA INSR ITGAE KCNK5 LAMP5 LILRB5 LMAN2 LRP3 LRP8 LRRC32 LTB4R LY6K LYPD3 MICB MMP17 NCR1 NCR3LG1 NEO1 NETO2 NIPAL4 NUP210 OR10G3 PCSK5 PIEZO1 PKD1 PKD2L1 PRSS21 PTK7 RNF167 RPN1 SCAP SCARB1 SCN4B SLAMF9 SLC12A2 SLC16A1 SLC16A7 SLC19A1 SLC1A4 SLC1A5 SLC22A16 SLC29A1 SLC2A6 SLC37A4 SLC38A5 SLC39A14 SLC39A4 SLC39A6 SLC3A2 SLC43A1 SLC43A3 SLC46A2 SLC4A7 SLC52A2 SLC5A6 SLC6A8 SLC7A1 SLC7A6 SORCS2 SPPL2B SSR1 TM9SF1 TMEM161A TMEM245 TMX3 TP53I13 TSPAN3 TSPAN4 VIPR1 VSIG10
Column: 41375_2024_2255_MOESM3_ESM.pdf-88-SLC4A8

Genes (100): ABCA2 ABCB9 ABCG2 ACVR2B ADAM22 ADORA2B ASIC1 ATP1A3 BACE1 C1orf159 CD163L1 CD19 CDH24 CDH4 CEACAM6 CELSR3 CHRNA5 CLDN7 DAG1 DAGLB DCBLD2 DGCR2 DLL3 ENPP6 ENTREP3 EPHB4 ESAM EVA1C FAM171A2 FGFR1 FGFRL1 GJA3 GPC1 GPC6 GPR137 GPR27 GPR3 IGF1R IGSF8 ITGA7 JAM3 KLRG1 LHFPL5 LMAN2L LMBR1 LRP11 LRP4 LRP5 LRRN1 LYPD5 MCAM MRC2 NCR3 NLGN2 NRG2 NRXN2 P2RY1 P2RY11 PIGO PILRB PODXL2 QSOX2 RAMP2 RNF150 RTN4R SCNN1D SIGLEC12 SLC12A5 SLC15A2 SLC16A4 SLC19A2 SLC20A2 SLC22A5 SLC26A6 SLC29A2 SLC2A10 SLC2A13 SLC2A5 SLC2A8 SLC38A9 SLC41A3 SLC46A1 SLC61A1 SMO SUSD3 TCTN2 TCTN3 TMEM116 TMEM62 TMEM67 TMEM9 TNFRSF8 TPRA1 TPSG1 TSPAN11 TSPAN5 TSPAN7 TYRO3 VNN1 ZDHHC5
Column: 41375_2024_2255_MOESM3_ESM.pdf-89-TSPAN13

Genes (100): ABCA12 ADRA2B ALK AMIGO1 APLP1 ASTN2 ATP6V0A2 ATRAID BEST2 BST2 CACNG4 CD34 CD37 CD47 CD52 CD63 CD69 CD82 CD8B CD9 CD96 CHRNA10 CSPG5 CUZD1 EFNA2 EFNA3 EFNB2 EPHA1 EPOR F2R FLRT1 FOLH1 FZD7 GFRA3 GPR150 GPR19 GYPC HLA-A HLA-C HLA-DMA HLA-DRB1 HLA-E ICAM2 ICAM3 IL12RB2 IL2RB IL2RG IL33R ITGA4 ITGB4 ITM2B ITM2C KDR KIR3DL2 KISS1R KIT LPAR4 LRFN1 LRRC3B LY6E M6PR MAG MAMDC4 NPHS1 OR10A2 OR2AG1 OR4F15 OR6A2 OR8D4 OXER1 PIEZO2 PTTG1IP RNF130 RXFP2 S1PR4 SCN8A SELL SELP SEMA4F SLC18A2 SLC26A4 SLC29A4 SLC2A4 SLC4A4 SLC5A2 SLC6A9 SLC9A3 SPINT2 SPN STT3B SUSD5 SYPL1 TAS2R20 TM7SF3 TMEM179B TMEM219 TNFRSF10C TSPAN6 VSIG10L VSIG8
Column: 41375_2024_2255_MOESM3_ESM.pdf-90-GPR137C

Genes (100): ABCC1 ABCC4 ADCY6 AMN APP ATP13A2 ATP1B1 ATP2B4 BTN3A2 C3orf80 CASD1 CD164 CD244 CD300A CD33 CD46 CD7 CD79B CD84 CDCP1 CLEC14A CLN3 CTNS EPHB6 ERMP1 F11R FAM171A1 GJA1 GLIPR1 GP1BB GPR12 GPR174 GRIK5 HLA-DRB5 HTR1F ICAM4 IL1RAP IL9R ITFG1 ITGA2B ITGA9 KCNMB3 LAMP2 LRP6 LRRC37B LTBR MFSD12 MFSD6 NCSTN NOTCH1 NPR3 NRROS NTRK1 P2RX1 P2RY8 PIGT PKD2 PLXNA1 PROM1 PTPRA RNFT1 RXFP1 RYK SEMA4D SEMA7A SERINC3 SIGIRR SIGLEC6 SLC12A6 SLC17A9 SLC24A3 SLC37A1 SLC39A10 SLC39A8 SLC40A1 SLC9A7 SLC9D1 SPNS3 STIM1 SUCNR1 SUSD1 SV2A SVOPL TFPI TGFBR2 TGOLN2 THSD7A TM4SF1 TM9SF4 TMEM106B TMEM150A TMEM63A TMIGD2 TNFRSF14 TNFRSF18 TNFRSF1A TRPV2 TSPAN31 TXNDC15 UMODL1
Column: 41375_2024_2255_MOESM3_ESM.pdf-91-SORL1

Genes (100): ABCC10 ABCC5 ACE ACP2 ACVR1 AQP2 ATRN BACE2 BTN3A1 BTN3A3 CADM2 CD24 CD79A CDH26 CDH9 CHRNB1 CLDN15 CNNM2 DPEP1 DPEP2 DUOX2 EDA2R EFNA4 F2RL3 FAM174A FLT3LG GABRD GP1BA GPC2 GPR146 HLA-DQA2 HLA-G ICAM5 IL12RB1 IL17RC IL17RE IL18R1 ITGB5 KIRREL3 LCT LMBRD2 LPAR5 LRFN4 LRRC24 LTK MALRD1 MANSC1 MEGF10 MEGF8 MFAP3L MFSD2B MFSD8 MICA MMEL1 NAALADL1 NAGPA NIPAL2 NRG4 NTNG2 OR2C3 PLXNA3 PSEN2 PTGER1 PTH2R ROBO3 S1PR1 SEMA6A SLAMF6 SLC12A4 SLC14A1 SLC16A5 SLC26A2 SLC29A3 SLC2A11 SLC35A5 SLC38A11 SLC39A9 SLC44A2 SLC45A4 SLC46A3 SLC5A10 SPNS2 TAS2R14 TBXA2R THSD1 TIE1 TLR3 TMEM132E TMEM140 TMEM182 TMEM204 TMEM25 TNFRSF25 TRAT1 TREML2 TSPAN17 TSPAN2 UNC5B ZFYVE27 ZP3
Column: 41375_2024_2255_MOESM3_ESM.pdf-92-SLC33A1

Genes (100): ADAM19 ADAM28 ADCY2 ALCAM AMHR2 ANO9 ANTXR2 AREG BCAN BTN2A2 CCR7 CD109 CD1C CD200 CD274 CD40 CD58 CD70 CD74 CD80 CDC50A CHRNA7 CLDND1 CYSLTR1 DUOXA1 ECE1 FAS FLT3 GJA4 GLP1R GPR171 HLA-DMB HLA-DOA HLA-DOB HLA-DPA1 HLA-DPB1 HLA-DQA1 HLA-DQB1 HLA-DRA HLA-F HRH4 ICOSLG IFNAR1 IFNAR2 IL15RA IL21R IL2RA IL3RA IL5RA IL6ST IL7R ITGB7 ITGB8 JAG1 LAMP3 LDLRAD4 LGR6 LMBRD1 LNPEP LPAR6 LRP12 LY75 MPZL1 NIPAL1 NRP2 OR52H1 PCDHGB2 PLXNB1 PLXND1 PMEPA1 PTGDR2 PTGER4 PTGIR PVR RELL1 RHBDF2 SCARB2 SCN4A SLAMF1 SLAMF7 SLC10A1 SLC15A4 SLC26A1 SLC2A14 SLC38A1 SLC52A3 SLC5A3 SLCO5A1 SPPL2A SSTR2 SUCO TM9SF2 TM9SF3 TMEM106A TMEM123 TMEM87A TNFRSF9 TSPAN33 VCAM1 XKR3
Column: 41375_2024_2255_MOESM3_ESM.pdf-93-DISP2

Genes (99): ABCA5 ABCA7 ACHE ACKR1 ACVR2A ACVRL1 ADCY9 AVPR1B BMPR2 BTN2A1 CACNG8 CALCRL CCR6 CD1E CD226 CDH1 CEACAM19 CEACAM21 CHL1 CLDN12 CLEC2D CLSTN3 CRIM1 CRLF2 CXCR3 DLL4 DPP4 EFNB1 ELAPOR2 EMP2 ENPP4 FLVCR2 FZD6 GABBR1 GFRA2 GPR107 GPR137B GPR157 GPR34 GPR55 GPRC5C HLA-DQB2 IL18RAP ITGA1 ITGA6 ITGAV KCNMB1 LAG3 LILRA4 LMBR1L LRIG2 LRRC37A2 LY9 LYPD6B LYSMD3 MC2R MFSD11 MPZL2 MPZL3 MR1 MS4A1 NEGR1 NIPAL3 NPFFR1 P2RY10 P2RY14 PAM PDCD1LG2 PDGFRA PGAP1 PLXNA4 PLXNC1 PRRT3 PTCRA PTGFRN PTPRM SCARF1 SCN1B SDK2 SEMA4C SIDT1 SIDT2 SLC12A7 SLC26A9 SLC28A1 SLC2A1 SLC41A1 SLC41A2 SLC6A12 SLC8A3 SLC9A6 SSPN TGFBR1 TMEM87B TNFRSF11A TNFSF4 TPBG TSPAN15 TTYH2
Column: 41375_2024_2255_MOESM3_ESM.pdf-94-GRAMD1B

Genes (100): ACKR3 ADAM11 AJAP1 AOC3 ART3 AXL BCAM BTLA CD248 CD5 CD6 CD8A CDH13 CDH2 CDHR3 CDON CEACAM1 CHRNA6 CLDN9 CNNM4 CNR2 CNTNAP2 CSPG4 CXCR5 DDR1 DLL1 DRD4 DUOX1 EFNA5 EFNB3 EGF EPHA2 FAM171B FCRL5 FKRP FZD4 GALR2 GGT7 GJC2 GP5 GPC5 GPR153 GPR155 GPR173 GPR82 GRIN3B HCAR1 HEPHL1 IGSF3 ILDR1 ITGA3 ITGAD LAYN LHFPL4 LRP1B LRRTM2 LSMEM1 MFAP3 NLGN3 NLGN4Y NOTCH3 NTNG1 OMG OXTR PANX2 PARM1 PCDH12 PIGR PLVAP PROCR PTCHD4 PTPRF PTPRK PTPRN PTPRS RNF43 RTN4RL1 SCARF2 SEMA5B SIGLEC15 SLC12A3 SLC1A2 SLC22A13 SLC23A1 SLC37A3 SLC4A5 SLC6A16 SLC8A2 SYP TAS1R3 TLR10 TMEFF1 TMEM132A TMEM231 TMEM255A TNFRSF21 TNFSF15 TNFSF18 UPK2 VASN
Column: 41375_2024_2255_MOESM3_ESM.pdf-95-TMPRSS13

Genes (25): ABCB1 ATP2B2 CADM1 CD160 CD27 CNTNAP1 DLK2 ERVW-1 GPM6B IGDCC4 IL17RD JAG2 LIFR MST1R OR1I1 PCDHGB6 PCDHGB7 PDCD1 ROR2 SEZ6 SLC26A5 TGFBR3 TIGIT TLR9 TRABD2A
Column: 41375_2024_2255_MOESM3_ESM.pdf-96-SLC6A7

Genes (53): ACP2 ADAM28 ADCY3 APLP2 ART3 CCR4 CD68 CD86 ECE1 FKRP FURIN GALR2 GPR137 GPR84 HEG1 HYAL2 ICAM2 IL15RA IL33R IL6R IL6ST KCNK5 LAYN MFSD12 MFSD2A MRC2 MYOF NCSTN NETO2 NLGN4Y NOTCH1 NOTCH2 NTRK1 P2RY11 PDCD1 PKD2 PTGIR PVR QSOX2 SCARB1 SEMA7A SLC2A6 SLC30A1 SLC37A1 SLC39A14 SLC41A2 SLC43A2 SLC43A3 SLC9A7 SSTR2 TFPI TMEM178B TSPAN33
Column: 41375_2024_2255_MOESM3_ESM.pdf-103-SEMA4A

Genes (54): ATP1A4 CADM1 CD200 CD276 CD34 CD36 CD44 CLN3 CSF3R CXCR4 DLL3 DLL4 EMB EMP3 FCGR1A HCAR3 HLA-C HLA-E IL10RA IL13RA1 ITGA1 ITGA2B ITGAL ITGB7 ITGB8 JAG1 LRRTM2 MERTK MUC4 NOTCH4 P2RX1 P2RY8 PIK3IP1 RNF43 RXFP1 SIRPA SLC14A1 SLC15A3 SLC22A4 SLC46A1 SLC52A1 SLC5A3 SLC8A3 SLCO5A1 SPN SSPN SUCNR1 TENM3 TIE1 TLR3 TMEM158 TMPRSS6 TNFRSF14 TRPV2
Column: 41375_2024_2255_MOESM3_ESM.pdf-104-FLVCR2

Paper: PMC11147760
